Paper: PMC7843956
Gene lists read by software from the paper's tables and supplementary files (Rummagene). Names were converted to human gene symbols, whatever the organism studied; row order is not kept.

Column: mmc2.xlsx-DEG-Supplementary_Table_S6_Differentially_expressed_genes_and_module_assignments
Caption: Supplement 2
Genes (1225): RASGRP1, ISL1, BPHL, ZNF616, DMAC2, HNRNPDL, PPL, DDR2, PIK3C3, IQANK1, MMP2, CLEC2L, SLC16A10, PPHLN1, LTB4R, KLC3, ANKUB1, CFAP107, ROPN1L, HBS1L, PARM1, LRRC46, C9orf43, MRPL13, GNS, ZWILCH, APCDD1L, TRAPPC12, FGD5, KIAA0408, MYORG, BARHL1, COXFA4L2, PRIMPOL, CCDC170, WSCD2, INTS13, CLN5, MTMR14, TJAP1, CAPZB, MAP3K3, ADAM9, PRSS37, HP1BP3, STRADA, RBM20, GPR139, COL1A2, NOG, H4C9, UAP1, EOMES, ANKRD37, ACER2, NEBL, CCNY, TRRAP, NTS, PKM, TCERG1, STXBP5, PRIMA1, WDR4, YBEY, ATP10D, SPINK5, NIBAN2, LRRIQ1, PCDH11Y, SLC27A2, SDF4, FAM156A, SYNC, GGCX, TTC21B, VCL, ELAPOR2, CFAP57, RPS6KA4, B3GAT1, APOE, KMT2C, CBLN1, SPRY1, ALG13, MAZ, ZC3H13, ABCB5, MICAL2, UNC93B1, PCF11, RAN, DNAH9, ADAMTS13, SP6, WDR49, ADAMTSL1, OVGP1, MARVELD2, PAPSS2, HCFC1R1, ADORA2A, ODAD1, CNGA4, C1orf21, CASQ1, ABHD16A, NQO1, POLR3C, MINK1, ZNF891, PTER, DYNC1H1, TTYH3, HMGCL, CAVIN1, TP73, ACTR5, CRP, LPAR5, TNFRSF9, CSK, PRKD2, SRY, GDNF, SCFD2, TUBB1, SETD6, C17orf58, TEPSIN, SST, HTR2C, PLEKHG6, OPRD1, TTLL10, TLL2, LHFPL5, CISD3, PLPP2, KIF9, RSPO3, DDHD1, TAGLN, SMPD4, ZNF559, ILK, AMBP, CD36, LIPG, THUMPD3, C6orf163, MAT2A, CLMN, IGSF21, IL18, ACOX2, RETSAT, EGF, EPOR, DKK2, LRRC32, PCNT, EXOSC2, KCNIP2, SF1, DNM2, RNF128, CCL2, MRTO4, PLS1, ZNF134, ZNF75A, DNAAF11, NCKIPSD, ZC3H12C, NHSL3, BNIP1, COL18A1, SPOCD1, PDP2, LAMA1, FEZ2, TUT7, SMAD7, DPCD, MGST1, NR4A2, SLC20A1, DUS1L, ELN, GINM1, NCF2, CBR1, TNFAIP1, PDLIM7, TMED2, DRC1, GDF5, DYNLRB2, ATXN2L, GGCT, ECD, ACADL, SLC4A5, CDKN1A, MRPL11, PYGM, BRINP3, CS, DMKN, ITPKB, FOXP3, PCSK5, GHR, ZMYND8, SIPA1L1, ZNF594, GRAMD1B, POP1, ARHGAP18, MYL4, DDX46, PIK3AP1, ATL1, HTR7, SDC2, TRMT2A, KLHL31, CIMIP5, ERCC6L2, PTN, RNF44, PCDHGB7, KATNIP, GLRX, NUTM1, SPAG8, VWA3B, RHOD, NUP54, MAP3K19, VWF, DDX55, UBR4, CEBPZ, CTSA, UQCC5, GUCD1, EMX2, LRRC8C, MCU, GREP1, IFNLR1, CD72, NQO2, RIPOR3, MAP2K6, DHCR24, EMP1, UBXN11, ZNF266, TCP10L, IFFO1, PLTP, PALB2, IHO1, FANCC, CROT, AKAP6, PTPN1, AP5Z1, KIF26A, RPP30, HERC2, DTNA, GNA12, TIA1, VEPH1, EXOSC10, NEK1, TNFRSF11B, ANKFN1, PCYT2, UBTD1, ABCA13, EXOC3, MRPS16, DDIT4L, NPHP1, TNNC1, PRDM15, POU5F1, MMS19, NMT2, ZMYND10, EIPR1, BACE1, HSP90B1, ZNF487, LRP2BP, ZMYM2, AFDN, CAPZA2, GOPC, C19orf73, HAUS5, SOX6, CIMAP3, HDC, PDCD10, AKIRIN2, POLA1, RHOU, NEDD9, OTP, PILRB, POLG, PLIN2, TAMM41, TAF3, B3GNT8, SNTB1, CNKSR3, KCNV1, TMEM64, CASP2, CLXN, LTBP4, SDR39U1, RABGGTA, SMUG1, MORN2, BHLHE40, CGNL1, NFATC2IP, JUNB, TMEM132E, SLC43A1, DHRS11, KCTD16, MNMIP1, OSBPL11, UPF2, PAN2, DLEC1, CEP164, FZD6, GRIP1, MYL3, DMRTA1, ELF4, TMEM72, ITPK1, SUV39H1, EXOSC5, CMBL, EPHB1, PPARG, CMKLR2, RIBC1, ACTG2, NFASC, CPSF6, FJX1, RPS6KA1, CLDN11, SPOCK3, CREG2, AK2, GDPGP1, PRPF38A, DUS3L, C12orf75, ANKRD1, PASK, ANAPC10, MCFD2, INPP5A, SLC6A13, FAM181B, BST1, FLRT2, NR2C1, SPAG17, ACAP1, GNL3, PPM1B, DUSP4, BAP1, LRRC23, DACT2, LNPEP, HS1BP3, MYOF, ZIC4, ZDBF2, INKA2, MGAT4B, PHF7, LRRC37A, PRPS1, DNAI7, RBM45, ZNF507, RDH11, RAD18, NMRK2, CFAP90, F8A1, PRNP, SLC4A7, COTL1, GYS2, CHRNB2, CD44, DDX51, ITFG2, NAALADL1, STYK1, TBC1D9, CDR2, LMX1A, ANKH, EPRS1, YY2, FAM20C, NEK11, ALDH1A3, ZFAT, DNAH12, CCDC74B, CILP2, XRCC5, PGPEP1, MPRIP, DRC7, TGFB3, MAPRE2, RPS27L, AK4, TMEM134, KALRN, EDN1, CD83, HMGXB4, CRH, PLLP, ARMH4, CFAP276, PRRX1, DENND5B, PATJ, POLM, MAML1, FNBP4, PTCH1, EDA, SPEF2, SEMA6D, IMMP2L, TBC1D24, ZNF207, ZNF268, ATG9A, STAT3, ANO4, C9orf78, CAPN2, ELP1, MCMBP, RASL11B, CAT, MEMO1, ZZZ3, TIAL1, SPTBN5, SLC39A5, CNTNAP3, CIMIP6, ZIC1, GSTP1, FAM110C, FASN, NFE2L1, IL32, CFAP43, SLC39A7, GRM8, VDR, TMC6, EXOSC8, ADAMTS12, SOCS3, GPR135, RALGAPA2, OLFML1, LDLRAD4, FNDC1, SLC1A3, SLC25A13, COL7A1, SMTN, SLC18A1, ERFE, CHPF2, ZC3H12B, LRRK1, APLP2, BLOC1S5, MATN2, ATAD5, ALG14, ROBO1, STX10, SMOC2, CYB561, FTCD, SOX21, TDRKH, IAH1, ADAT1, TRIM14, ZGPAT, HMCN1, ANKRD26, BCL6, HELZ, ZNF256, GOLM1, NUP88, RBBP6, EGLN3, CFAP61, HOOK2, MUC12, AKAP9, PRSS23, KCNJ5, AMIGO2, EFEMP1, PPIF, THBS2, KCNS2, ADD2, PLAU, PHC1, NEU1, TTC32, CCDC81, IRS1, FLAD1, CENPV, NLRP2, DAAM1, FABP5, SLIT2, TSPO, GCNT1, SLC2A14, GRIN3A, UGT8, LHFPL6, HMGN1, SGMS2, GSTCD, ALKBH3, TSPAN33, NUDT22, POLR3F, SF3A1, PPP1R16B, CFAP91, UNCX, SRSF7, AKAP1, SCN11A, KIF6, PIGB, AK8, ZNF519, KCNA2, LHX5, SULF1, NOL11, IFT70A, PCGF3, TBC1D4, PTPRJ, PTX3, DPP10, THBD, CD81, GNL3L, SCNN1A, EMG1, SOX3, HRH2, ABLIM1, ARHGEF2, LSM6, DOCK10, MTOR, ZNF106, ZNF521, ADAR, GLT1D1, PDCD11, SOX13, RBBP8, DMRTA2, MUTYH, HACD1, TATDN3, AK5, ASIC4, RIMBP3, HEMK1, SMN2, FEZF1, SLC24A2, SLIT1, INSYN1, AMFR, BDNF, DEPDC5, PRSS12, EDA2R, CDKN2A, LIMA1, SAMD15, MAP3K7, ZNF501, RASSF10, RTEL1, ULK3, RBM25, RASD2, OPA1, LRRN2, ACSF3, PRPF38B, LRRC2, IRF7, CFAP96, COMMD4, COX7A1, HYDIN, C15orf40, TIAM2, TYW1, VIRMA, NFATC1, GDE1, PRDX3, HNRNPU, AKT1, TM9SF2, PTPRB, SLC45A3, MEX3B, SYMPK, RBM47, CDKN2B, TPO, GPR35, PLP1, CLK3, MCM3AP, DMD, GTF3C2, WDR93, LIPH, FOLR1, AK7, DDX50, EXOSC9, FEZF2, TTC21A, LYSMD2, TMEM209, KMT2D, RMND5B, TMEM216, RAPGEF3, CELSR2, LYSMD4, HNRNPH3, TM4SF1, BSG, SIAE, CFAP65, CSRP1, COG6, C1QL3, MUSK, MYD88, KHSRP, GALNT12, ZNF302, BMP3, MPI, GLB1, RMDN3, C16orf89, MUC20, ALDH3B1, GLIS3, LAS1L, GLIPR2, SLC9D1, SEC63, MRPS17, LAMA2, C6orf118, POU5F1B, GRM1, KAZALD1, ACOT2, TMEM45B, ALDH3A2, CLIC6, TMEM263, TMEM214, TCOF1, LTO1, DNAAF1, RAB38, TIMP4, SYT1, ZNF136, STEAP3, TBP, C1QL4, UMODL1, MYADM, TMOD3, PRR29, CDK18, CELF1, DCDC2, RSRC1, PCP4, RIPPLY3, NKX3-2, CZIB, DHTKD1, PPP1R42, MKNK2, KCNH5, LGI2, STOML3, LRIG2, PFKFB3, MARVELD3, PDLIM1, ANGPT1, DDR1, ZNF430, PIERCE1, EPG5, POLR3B, ANKRD36, CTSD, ALDH9A1, INTS9, MROH6, NAIF1, TMBIM6, VTI1A, SYNGR2, NEU3, AKR7L, CD59, MMRN1, SPAG6, CASP9, NEIL1, PAXBP1, MTREX, TIMP2, ZNF718, DNAH7, LPXN, PPM1A, FAM13C, HSF5, GPX2, PPIG, ALS2CL, SOCS2, MYBPC2, PLCE1, AKAP14, HOXB4, INPP4B, CTTN, CABLES1, MAP1B, DCAF6, KCNK12, ATG14, SLC18B1, ANK2, SGPP2, PCDH8, VAX1, HDDC2, SRRM3, DHX30, IL13RA2, CLDN3, NDRG1, LIPA, SLC3A2, ACSL4, UQCC1, PPIH, CCNC, MAP4K4, TAB2, CITED2, SAXO6, HGSNAT, SEMA3F, PDSS1, NPR3, MRPL37, CA12, FGFR1, ADAM33, LTN1, SPARCL1, CFAP144, NPPB, ATP2C2, BBS2, ZC3H15, IL17RD, NHERF2, RHOT1, CCDC88B, SLC16A12, ZNF469, F3, MCUR1, PDCD5, CAPN6, RND1, CSF2RA, TUBD1, CMTM5, NPAT, NRAP, ALPK2, DNAI4, MSX1, MPHOSPH10, CPLX2, SPTLC3, LRRC9, PKP2, FGD4, SCD, KAZN, RANBP2, TTLL7, RPRD1B, SLC2A5, DENND4B, CARMIL1, ORC3, MYRIP, GLRA2, CLIC5, EXOC6, GCDH, RHOXF1, DMXL2, ST8SIA3, SERPINF1, SLC6A12, AMPD3, ESRP2, CFAP251, OSGIN1, FBN3, BMP7, NCCRP1, CDK5RAP1, FBXO15, PRPF19, ZNF66, FRAT2, FCHO2, LIPT1, NETO2, TMEM237, KCTD6, MS4A6A, FOXO6, TTR, SLC25A27, AP4E1, STPG1, GADL1, GATB, TSEN34, PDIA4, TMSB4X, BBOX1, BAALC, NFE2, PHF20L1, RHOH, DENND4A, CEP95, NUAK2, USP24, PALM2AKAP2, NOP58, FRMD4A, P4HB, CFAP70, KCTD4, RAP2B, TMED3, EFNB2, SSTR3, ITGA6, PNPLA6, TMEM143, GRM2, ICA1, DRC9, TBX6, TIE1, SIL1, SLC40A1, ATP8B2, KLF7, SARM1, HDX, NHSL2, METTL22, GTF3C3, API5, OAS1, SPA17, SPEF1, CA2, FNDC3B, SHISA4, GRK1, ARHGEF3, SVEP1, GTF3C5, HNRNPL, YBX2, SCNN1D, TXNRD1, DNAI3, CFAP100, PEX11A, SUPT16H, ALOX15, GDF11, ERBB4, AFAP1L2, MAP4K1, XYLT2, MRPL46, GABBR2, CNOT9, DNM1L, PSMD14, SFMBT1, TPM1, PRDM16, NUDT21, SPDEF, CPLANE1, TMEM185A, LRRN1, PLEKHA7, TTC17, ANXA7, FBXW7, SFSWAP, GAREM1, ITIH5, EID1, TM4SF18, MAPKAPK5, CNOT2, ZNF141, LAMB4, MYL12B, ASIC1, CCN6, UBE2I, TRIM9, CSE1L, GJD2, CCDC110, SATL1, EFCAB12, POFUT2, COL5A2, UFSP2, HEATR5A, NTN3, TNFRSF12A, VANGL1, COQ6, PPIP5K2, TUBGCP3, UNC5A, CCDC32, TMEM144, PLD1, U2SURP, CD63, DAPK1, MUS81, COL8A1, CHD1L, KRT19, PBX1, KHDRBS2, PLAC9, NTF4, TNNI1, PTPRR, CFAP157, STT3A, THOC5, PRKD1, SECISBP2, NUTM2D, PPM1L, ZMYND19, COL26A1, RAB11FIP1, POTEF, CTSB, HCRTR2, RAF1, SMPDL3B, TMEM17, GTPBP6, RNF220, PHF14, ZNF160, GABRR2, MAU2, CCDC80, ZBTB35, FAM81B, BMP2, NPEPL1, RMC1, KRR1, ORC2, MAL2, ZFAND2B, BRINP2, IL1R1, SOST, SPATA17, DRICH1, PSMD6, DNAI1, ZFYVE16, CLVS1, COL4A6, IL5RA, RBMX, FGF5, ETHE1, SMARCD1, PCED1B, CAPN10, CFAP77, VMP1, MAD1L1, MBTD1, LRRCC1, PDS5B, SLC14A2, CNTNAP3B, SHD, KCND1, ERAP1, ZSCAN25, HAAO, ZUP1, NEFH, ZNF710, ISCU, IGSF9B, TRPC3, PSAP, CEP192, SPATS2L, EPS8, HEG1, LARP7, CD82, CCDC12, KANSL1L, SLC6A20, TMPRSS9, ATG16L2, PCP2, LRRC45, DDX18, VARS1, SDAD1, ZFP64, DCLRE1B, ZNF121, MEDAG, NLK, LSM5, FBXL6, MYO19, CFAP52, ZNF300, GABRA6, ATP2C1, ARID1B, CALB1, UTP4, KLF6, GPNMB, OXER1, FOXRED1, TMEM59, VEZT, TEDC2, CPNE9, CNDP2, OGG1, TLE2, HLA-DPB1, UBE2T, MC1R, MYO1G, SEMA5B, HAS1, ESRRA, RBM28, DUSP6, PKNOX2, CKAP5, ARGLU1, SEMA4G, ARL4C, GCNT4, TTI2, HOXA2, OR13A1, USP17L2, MYL12A, SLITRK5, KHDRBS3, GNMT, TRPC5, STK17A, TRA2B, CHPF, MNX1, ZFP36, GATA6, DNALI1, CTNNB1, RSBN1L, IRF2BPL, MAGOHB, FANCG, RGS4, GRK6, USP39, NR2C2, ZC3H18, EFCAB6, GALNT5, COCH, SLC12A1, CTNNA3, C1QTNF3, XRN1, DDX39B, GTPBP8, NEB, SLC38A8, RGCC, CFAP45, ACTN4, NMB, ATP5PB, SLC7A6, TBC1D8, CEP68, S100A6, RSPH4A, CORO2A, EIF2B1, ANO2, TRMU, WDR36, ZXDC, TIMM44, ARL6IP5, RAD50, FBXL22, KCNMB1, CTC1, ADAMTS15, ARMC3, SEC31A, CCR7, TOPBP1, DNAJB13

Column: mmc2.xlsx-DEG-Unnamed_1
Caption: Supplement 2
Genes (1231): CTTN, ANO2, KHSRP, SPOCD1, ZFAT, SAMD15, LRRC9, TTR, TMEM132E, MATN2, PASK, TRRAP, HSP90B1, ECD, COCH, ZC3H15, C12orf75, PLCE1, ELF4, LRRC2, ZNF616, ABCA13, NEB, TPM1, SLC24A2, ACER2, ACOT2, HNRNPL, RBMX, TUBD1, ZC3H13, RAB38, FEZF2, PPM1A, USP24, SLC12A1, MRPL37, RAP2B, OGG1, TTLL10, SIPA1L1, SRSF7, LSM5, ZNF594, LRRC23, EGF, RSPH4A, DUSP6, SPDEF, TP73, EID1, MTOR, PPM1L, FGFR1, SLC4A7, SLC16A12, EXOSC9, SLC4A5, HDC, ISCU, LAMB4, SPATS2L, GRM8, NHSL3, DCAF6, CLIC6, PLTP, YY2, POU5F1, SYNGR2, TIMM44, CPSF6, NTS, ARHGEF3, WDR36, TSEN34, TATDN3, CTSB, PRIMA1, ALG14, HAUS5, PKNOX2, SCD, IAH1, SLC9D1, MAP1B, CTNNB1, ATP8B2, LTB4R, UMODL1, SRRM3, GNA12, DHTKD1, TTLL7, NPHP1, EXOSC10, TMEM134, CEP192, KLF6, RBM47, SLC39A7, GSTCD, NPAT, PTCH1, BRINP2, FAM13C, NKX3-2, AMFR, S100A6, ITGA6, ANAPC10, NETO2, DCLRE1B, CFAP144, CASQ1, CLDN3, REXO5, SPA17, FBXL22, CLXN, LRRCC1, CILP2, SMPD4, ERAP1, MMS19, SLC2A5, STX10, PRDX3, FOXP3, SMTN, CHRNB2, RBM45, RHOH, ADORA2A, DLEC1, MUS81, FRAT2, DNM2, GDPGP1, PLEKHG6, NFATC2IP, TUT7, ZNF268, DYNLRB2, CITED2, PDP2, DUSP4, ZNF256, RPRD1B, GLRX, LRRK1, NCCRP1, RPEL1, PCF11, POLR3B, TMEM263, DMRTA2, DDIT4L, GYS2, MUTYH, CELSR2, PTX3, NUTM1, NLK, ARPIN, IQANK1, SUPT16H, COL8A1, HS1BP3, BAP1, KCTD16, KRT19, RBBP8, SMARCD1, KCTD4, ITPKB, ZMYM2, ZNF559, NEDD9, BCL6, MICAL2, ZNF207, GGCT, EFNB2, MCU, AP4E1, TTC21B, DNAH12, NCF2, ZSCAN25, THOC5, NUAK2, NUP88, MEX3B, TNFRSF12A, SLC2A14, LPXN, SLC6A13, KLHL31, DACT2, PBX1, GHR, LNPEP, GRK1, CMTM5, MAGOHB, SCNN1D, SCN11A, PPIF, ESRRA, DNAJB13, CNOT9, SYNC, ANKRD36, ZNF300, VAX1, POLA1, DUS1L, FGD4, PPARG, CPNE9, ATG14, NUDT21, CNTNAP3B, MYBPC2, PRDM15, CYB561, TBC1D9, OTP, IL18, EPHB1, PRPF38A, FRMD4A, ZDBF2, COL5A2, TGFB3, SMOC2, TMBIM6, CIMIP6, GABRR2, DDR1, CAPN10, SPAG6, HEG1, OSBPL11, PLLP, PIK3AP1, PRNP, SEMA4G, FEZF1, PDCD5, NHSL2, ARMH4, CABLES1, RPS27L, PPIG, CD44, CCDC32, MNX1, PRSS12, GATA6, ATP2C1, KCND1, GATB, MYL3, TNFAIP1, NR2C1, SETD6, BDNF, RANBP2, PHF20L1, CD81, PKP2, IRF7, SPEF1, PRPF38B, TNFRSF9, PDCD10, PEX11A, GNMT, TRIM9, ACTR5, TUBGCP3, CASP9, CAPN2, LAS1L, HTR2C, SOCS2, CNKSR3, CDK18, EDA2R, ATG9A, ANO4, C6orf118, SLC6A20, POU5F1B, EPG5, CD72, RMC1, ZNF487, HACD1, SCNN1A, LMX1A, IGSF9B, DNAAF11, SOST, GSTP1, GLT1D1, SEMA3F, LARP7, TAF3, RAF1, TYW1, UQCC1, MRPS17, EXOSC5, ZMYND10, GPR139, USP17L2, NMB, SLITRK5, PRDM16, RSPO3, IRS1, GPX2, PTPRR, HBS1L, EXOC6, P4HB, PKM, SEMA5B, PIGB, PCED1B, ATP10D, DDX18, JUNB, MAPRE2, SLC43A1, KCNS2, CFAP221, DDX46, VWF, PPP1R16B, FZD6, RALGAPA2, SLC6A12, HMGN1, PDCD11, SOX3, AMIGO2, ZFYVE16, MRPL13, STEAP3, APLP2, MORN2, GLRA2, GTPBP6, DOCK10, DMD, C1orf21, KIAA2012, TMEM64, TUBB1, MMP2, MAD1L1, SLC45A3, LRP2BP, PIK3C3, TMPRSS9, SGMS2, C1QL3, CGNL1, SLC20A1, DNM1L, TMEM45B, RASD2, NEFH, ZNF507, TTYH3, KLF7, CTSA, COX7A1, STRADA, TM4SF1, NDRG1, CD36, PRSS37, EXOSC8, SNTB1, GLIS3, TIE1, TOPBP1, ATL1, PLAC9, ICA1, KCNV1, UBTD1, GAREM1, ADAR, LRRC32, NFE2L1, ACTG2, CKAP5, TXNRD1, SF1, IMMP2L, TRA2B, BHLHE40, TNNI1, DPCD, ZXDC, ETHE1, SMN2, CLK3, HOXB4, TTC32, KCTD6, VWA3B, CPLANE1, UNC93B1, NEK1, API5, CCDC80, PRR29, FOXO6, ZNF134, HAAO, HYDIN, ZNF106, MRPL11, AKT1, CFAP70, INKA2, PAPSS2, NOP58, KHDRBS3, DUS3L, CDKN2A, ITPK1, EMP1, GPR35, TRIM14, TBC1D4, IL5RA, GRM1, PRIMPOL, GRAMD1B, VDR, ASIC1, IFT70B, RIBC1, SP6, DNAI3, MUC12, ATP5PB, DRC1, LRIG2, TMOD3, DHCR24, LTO1, GRM2, ZZZ3, SPARCL1, ZC3H18, NOL11, CNTNAP3, AK2, CCDC170, MNMIP1, DDX51, PDSS1, DRICH1, TIMP2, SAXO6, ZFP36, PDIA4, HELZ, BMP3, SPTBN5, ADAM33, SELENOF, ELP1, AK7, FBXO15, CCL2, LGI2, DKK2, KMT2C, H2BC4, AMPD3, ANGPT1, NR4A2, ITIH5, PAXBP1, ZC3H12C, SPATA17, RGCC, EIPR1, SLC39A5, FANCC, CSE1L, KAZALD1, DMAC2, LRRN1, ZNF891, NMT2, CCNC, GRIN3A, STYK1, SPAG17, MRTO4, EIF2B1, SFSWAP, FBXL6, ZNF519, CASP2, MSX1, NEU3, ZBTB35, C9orf78, XRN1, ANXA7, SUV39H1, MARCHF11, MCUR1, GNS, DNAH9, LTBP4, ELAPOR2, BBS2, OSGIN1, CEP164, SYT1, KCNMB1, INTS9, BRINP3, MKNK2, LIMA1, NHERF2, LAMA2, ATP2C2, CEP95, KAZN, MYL12B, FAM81B, POLR3F, HNRNPH3, IHO1, ALS2CL, CSRP1, OLFML1, FAM181B, CFAP99, SGPP2, FANCG, AK8, NTN3, FBN3, SECISBP2, B3GAT1, KCNA2, RPS6KA4, MYORG, UFSP2, PRKD1, PPIH, THBD, BACE1, UNCX, SMPDL3B, ARL6IP5, ZIC4, MYADM, PLD1, DNAH7, PLS1, IL17RD, TMEM216, IFT70A, FBXW7, PILRB, ACADL, SPAG8, PIERCE1, NAIF1, HMGXB4, ATXN2L, DNAI4, MMRN1, HP1BP3, DNAI7, DAAM1, CFAP91, GNL3L, AKIRIN2, EPS8, COL26A1, TRPC5, CNGA4, RNF220, AKAP9, TEPSIN, GTF3C2, GTPBP8, TMEM143, VARS1, ESRP2, PPHLN1, AKAP14, ABCB5, OAS1, DMXL2, RHOD, NCKIPSD, SDR39U1, CFAP45, CORO2A, SLC18B1, TMEM144, IGSF21, TPO, GRIP1, GCNT1, BMP7, HDDC2, CCDC110, HEMK1, DNAI1, PLPP2, PAN2, RBM20, PRPS1, CDR2, MUSK, HTR7, COL1A2, HEATR5A, TRAPPC12, INTS13, SMUG1, BBOX1, U2SURP, NIBAN2, ACSL4, CFAP52, ADAT1, PDLIM1, SLC1A3, ZIC1, FLRT2, CCDC74B, KIAA0408, OVGP1, TAGLN, MAP3K7, PTPN1, CFAP61, ALOX15, ADD2, APCDD1L, KIF26A, SEC63, STPG1, KCNH5, CFAP251, COMMD4, BNIP1, CCDC88B, UTP4, CTNNA3, STK17A, UBXN11, UPF2, ALKBH3, GREP1, CD63, THBS2, AFAP1L2, MYL4, MYL12A, STT3A, SLC3A2, MGST1, TCERG1, CDKN1A, TNFRSF11B, DPP10, PLEKHA7, RMND5B, HGSNAT, EGLN3, RGS4, PCSK5, HMCN1, TLE2, TM9SF2, CDKN2B, PLIN2, ZWILCH, ZNF718, TRPC3, TCP10L, PPL, IL32, WDR49, LAMA1, PRPF19, RBBP6, CNDP2, DDX39B, HMGCL, THUMPD3, POTEF, KANSL1L, BMP2, GUCD1, C15orf40, DENND4B, ANKFN1, ALDH3B1, CAT, EDN1, C1QTNF3, FAM20C, SLC27A2, AK5, GDF11, SULF1, ABHD16A, MYO1G, USP39, TM4SF18, MGAT4B, RIPOR3, SDF4, IL13RA2, TMEM214, PCDH8, RABGGTA, GOPC, DTNA, VIRMA, SVEP1, KATNIP, XRCC5, ZNF501, DRC7, CAVIN1, SLC14A2, OPRD1, CNOT2, MCMBP, CFAP100, SEC31A, FABP5, TMEM72, PARM1, LOC124900467, CLVS1, SLC38A8, SFMBT1, GCDH, CIMIP5, DNAAF1, SF3A1, EPRS1, C19orf73, ACSF3, BARHL1, RNF128, ST8SIA3, CZIB, SMIM32, PTPRB, MC1R, LYSMD4, NTF4, PNPLA6, KIF6, TDRKH, PCP4, MAML1, FLAD1, DNALI1, POLR3C, SYMPK, GPNMB, CDK5RAP1, ADAMTSL1, WDR93, VANGL1, LRRC45, AMBP, NLRP2, ZNF141, PDLIM7, TTC17, TLL2, MROH6, DAPK1, AKAP1, RIPPLY3, CFAP157, ARHGAP18, RMDN3, RASL11B, GDNF, PHF7, MAZ, AKR7L, FNBP4, C9orf43, RNF44, NRAP, NEBL, ARMC3, EDA, LHFPL6, MAU2, ACOX2, UAP1, SRY, EFCAB6, CMKLR2, CCR7, AFDN, CLIC5, DMKN, GALNT12, CA12, CROCC2, ORC3, MRPL46, TAB2, CSF2RA, SEMA6D, RBM25, DDR2, ZNF266, SATL1, PDS5B, CCDC81, PCNT, RHOXF1, DDHD1, ADAMTS15, LIPG, AK4, SHISA4, LRRN2, SPINK5, CCDC12, PCDH11Y, KCNIP2, GLB1, CAPZA2, COL7A1, EXOSC2, MS4A6A, HCFC1R1, HCRTR2, TBX6, PYGM, COXFA4L2, CLDN11, LIPA, NQO2, ZNF302, UNC5A, ADAM9, ATAD5, MAT2A, KCNJ5, TIA1, ANKRD37, DRC9, ZUP1, PATJ, MEMO1, MYRIP, CAPZB, ISL1, RASSF10, ZNF121, SERPINF1, IFFO1, RAD50, RSKR, ANKH, GALNT5, MAL2, NR2C2, POFUT2, LHX5, CALB1, EFEMP1, MARVELD3, HNRNPDL, MYOF, ADAMTS13, XYLT2, COTL1, SPRY1, LYSMD2, NAALADL1, EOMES, TIAM2, CCNY, WDR4, PHF14, UQCC5, ZMYND19, ZNF469, PPM1B, EMX2, CHD1L, TTI2, ERCC6L2, EFCAB12, SPEF2, APELA, ADAMTS12, UBE2I, CLEC2L, CMBL, SHD, COQ6, FNDC3B, FJX1, HLA-DPB1, ZNF710, DHX30, ACTN4, ANKRD26, NQO1, MAP4K1, ALG13, EMG1, OPA1, ANK2, POP1, ARGLU1, ZNF136, MPRIP, ZMYND8, CSK, ARL4C, HSF5, TMSB4X, HOXA2, BSG, TMEM209, CFAP90, CHPF2, CFAP57, GABBR2, LHFPL5, RTEL1, SLC18A1, PTN, SLC40A1, INPP4B, CBR1, ANKRD1, ILK, SEPTIN7, CD83, COG6, RDH11, ZNF66, RETSAT, ORC2, LPAR5, NOG, PPP1R42, CPLX2, COL4A6, CAPN6, LRRC46, FOLR1, FGD5, MCM3AP, KCNK12, CD59, RHOT1, CHPF, DENND4A, VCL, COL18A1, F3, CFAP43, PLAU, GGCX, ALPK2, NUP54, SLC25A27, UBE2T, RAD18, GCNT4, TBC1D24, BLOC1S5, KLC3, TIAL1, CFAP77, PALB2, PRSS23, GLIPR2, MTREX, CREG2, LRRIQ1, ELN, NUDT22, CLMN, PSMD6, CFAP96, GADL1, MARVELD2, SMAD7, ANKUB1, NFATC1, MAP3K3, RSBN1L, CRH, ZC3H12B, METTL22, SLC25A13, SOX6, FNDC1, VEZT, ALDH1A3, TUBB3, NFE2, CEBPZ, C17orf58, NMRK2, CD82, HRH2, DCDC2, IRF2BPL, ERFE, PCGF3, NPR3, RHOU, GPR135, TTC21A, CELF1, LRRC37A, ZNF521, ALDH9A1, ROPN1L, FASN, RAPGEF3, ITFG2, GTF3C5, TAMM41, ARHGEF2, MEDAG, RAB11FIP1, VTI1A, CFAP107, DENND5B, GOLM1, IL1R1, RAN, GINM1, LDLRAD4, KIF9, GJD2, CBLN1, CRP, ZNF75A, SLIT1, SLIT2, TSPAN33, CCN6, LSM6, VEPH1, TIMP4, ZNF160, TBC1D8, ARID1B, STXBP5, EXOC3, SOX13, FGF5, HOOK2, UGT8, KMT2D, SCFD2, PCDHGB7, YBX2, ZFAND2B, CARMIL1, AP5Z1, MRPS16, MARS1, FEZ2, DMRTA1, BST1, MPHOSPH10, TSPO, ODAD1, GDE1, INPP5A, TRMU, NEK11, NUTM2D, KHDRBS2, SPOCK3, DDX55, KALRN, ABLIM1, MAP4K4, POLG, NEIL1, PGPEP1, PSMD14, ZFP64, UBR4, SOCS3, APOE, GRK6, CEP68, MYD88, ASIC4, NEU1, KRR1, CENPV, PTPRJ, HAS1, C16orf89, MTMR14, DEPDC5, CA2, TCOF1, YBEY, GTF3C3, SOX21, WSCD2, SLC16A10, RASGRP1, SST, PRRX1, C6orf163, OR13A1, OXER1, BPHL, NFASC, MUC20, VMP1, ZNF430, MINK1, TMEM237, CTSD, DYNC1H1, ULK3, CIMAP3, RND1, CLN5, DDX50, LRRC8C, SIAE, MCFD2, GDF5, AKAP6, RSRC1, LIPT1, C1QL4, INSYN1, MAPKAPK5, STAT3, MBTD1, CTC1, CS, CROT, PTER, SIL1, ROBO1, EPOR, B3GNT8, TBP, FAM110C, MAP2K6, TMED3, STOML3, PLP1, FCHO2, ATG16L2, ERBB4, HDX, FOXRED1, MISP3, MAP3K19, ALDH3A2, TMED2, PFKFB3, PCP2, HERC2, SLC7A6, SDC2, TEDC2, PSAP, TJAP1, FTCD, POLM, LTN1, ACAP1, TMEM59, CFAP65, PHC1, GABRA6, PCYT2, TMEM17, GNL3, RBM28, SARM1, TNNC1, BAALC, RPP30, TRMT2A, NPPB, MPI, IFNLR1, PPIP5K2, SDAD1, LIPH, ZGPAT, RPS6KA1, SPTLC3, PRKD2, CFAP276
